Source: Rummagene, which extracts columns of genes from supplementary tables. Genes are given as human symbols even where the study used another organism, and not in the table's order.

Genes (13): MMP9 NR1I2 ABCB1 AKT1 ALB GSK3B CDK1 ABCG2 EGFR CCNB1 PARP1 HSP90AA1 SRC
Column: 41598_2025_Article_21397.nxml-Table_2-Term

Paper: PMC12569031
